Paper: PMC7403357
Source: Rummagene, which extracts columns of genes from supplementary tables. Genes are given as human symbols even where the study used another organism, and not in the table's order.

Column: 41598_2020_69735_MOESM4_ESM.xlsx-24h_AV_Genes_Sig-FOSL1_is_a_novel_mediator_of_endotoxin_lipopolysaccharide-induced_pulmonary_angiogenic_signaling
Caption: known to be important in angiogenesis or vasculogenesis. This yielded 235 genes (see Table **S4**)  Supplementary Table S4
Genes (229): ISM1, PML, SEMA4D, CYP4F2, FBLN1, MYL7, OSM, ATP5IF1, CCN1, SERPINA3, FBLN5, PLA2G4A, HMGB2, HAS2, VASH2, ENPEP, SEMA4A, MYH10, EMP3, WNT11, VASH1, PLA2G7, SPINK5, IL18BP, NCF1, CSF1, AIF1, IL1B, ODC1, LRG1, S1PR4, CHI3L1, COL18A1, GPX1, EPHX2, CCR5, MMP9, SEMA6B, NRCAM, CD82, ECT2, DCN, CCND1, FPR2, TNFSF10, CRYAB, TNC, PXN, NOG, EGFL6, ITGB3, FAS, CCR2, CAMP, CCN2, ROBO1, SEMA3B, SPRY2, NFE2L2, LGALS3, PROX1, IRX1, TNF, DYNC2H1, APLN, SNAI2, PTPRJ, BTG1, KIT, C3, CCBE1, G6PD, JAM3, BMPER, ENPP2, HP, MERTK, TLR3, S100A8, MDK, PKM, C6, SMO, S1PR5, ERAP1, PLAU, PLAUR, CSF1R, PSEN2, IL6R, SCARB1, SEMA3F, LAMA1, PROK2, TGM2, KCNJ2, CXCR4, HIF3A, NOTCH2, LGALS1, CTSS, MMP12, EDNRB, GJA4, GLRX, TEK, MAN2B1, SLPI, PDE2A, ITGAM, H2AX, RHOG, CXCL10, S100A9, ADAM8, C3AR1, FBLN2, EFEMP2, PIM1, PTK2B, STXBP2, HCK, STAT1, FGR, CTSB, RAC2, MAPKAPK2, SMOC2, ZFPM2, RND1, RSPO3, CYBB, TLR2, NCK1, TRPC6, DDAH1, RNF213, CEACAM1, GADD45A, PTN, VEGFD, PGF, COL1A2, SHROOM2, RNH1, PTAFR, CMA1, FHL2, CSK, LCN2, TNFRSF1A, IL33, ALOX12, CCL5, IFI16, CFB, GPC1, IGF1, C1QA, GSN, POR, NELL1, PAK1, FZD4, SYK, PTH1R, MMP8, GRN, SELL, CASP1, IL15, THY1, PSAP, SPRY4, FES, THBS2, EPAS1, COL1A1, C5AR1, HLA-DQB1, GREM1, IL18, MMP13, STAT3, KCNMA1, FERMT3, ARG1, PRKCB, CSF2, CHD7, ANPEP, CAPN1, ITGB2, EPHB1, CXCR2, SEMA3E, CD44, IL1RN, LTB4R, PIK3R6, NR4A2, CCNE1, TWIST1, CSF2RB, SCGB3A1, EHD3, GJC1, CCL2, IL4R, NDP, TUBB6, ADAMTS8, GPC3, WARS1, BIRC5, ANXA1, ANGPTL2, CASP8, XDH, NTRK2, DGKA, PIK3CG, LOXL2, HS6ST2, PTPN6, WNT2, PRKCD, FGF18, PRICKLE1

Column: 41598_2020_69735_MOESM2_ESM.xlsx-6hr_Sig_Non-LPS-FOSL1_is_a_novel_mediator_of_endotoxin_lipopolysaccharide-induced_pulmonary_angiogenic_signaling
Caption: genes that were significantly up- and down-regulated with p and q < 0.05 (Table **S2**)  Supplementary Table S2
Genes (76): VNN1, GLIPR2, GLA, RNF19B, PHF11, CD177, MS4A6A, EFHD2, CSTA, SIGLEC9, MS4A1, GDA, FCGR2A, ZBTB16, HELZ2, KLF15, PLEKHO2, RND1, THEMIS2, GRINA, HPX, FOSL1, ROS1, SELPLG, TGM1, SAMHD1, MCEMP1, RAP1GAP2, NADK, OLFM4, CEP85, CTNND2, LGALS9B, LRRC25, MSRB1, ASPRV1, F10, BEX1, HERC6, SLC2A3, GGT1, PARP14, C1orf116, LRG1, ADAM8, FMNL2, CHMP4B, SBNO2, NMI, C1R, C19orf12, GDPD2, HCLS1, QSOX1, SMOX, ITGA7, TMEM252, RGCC, PIM3, SLFN5, PARP12, GSDMD, RAB44, DGAT2, PNP, FMO2, PLAC8, SNX10, AKR1B10, DHRS9, ATP2B2, SLC43A3, GDPD1, RNF213, NDRG1, FREM2
